Paper: PMC12037758 (part 2 of 2)
Source: Rummagene, which extracts columns of genes from supplementary tables. Genes are given as human symbols even where the study used another organism, and not in the table's order.

Column: 41467_2025_57994_MOESM3_ESM.xlsx-Table_S10-Supplementary_Table_10_List_of_SOGs_ranked_by_the_number_of_targeting_drugs
Genes (2079): AANAT, ABAT, ABCA1, ABCA5, ABCB1, ABCC11, ABCC3, ABCC4, ABCC5, ABCC8, ABCG1, ABCG2, ABCG8, ABHD6, ABI1, ACACB, ACAT1, ACE, ACE2, ACHE, ACKR1, ACLY, ACO1, ACP5, ACSS2, ACTB, ACTC1, ACTG1, ACTR2, ACVR1, ACVR2A, ACVRL1, ACY3, ACYP2, ADA, ADAM17, ADAMTS1, ADCY2, ADCY5, ADCYAP1R1, ADD1, ADGRL3, ADH1A, ADH1B, ADIPOQ, ADK, ADM, ADO, ADORA1, ADORA2A, ADORA2B, ADRA1D, ADRA2C, ADRB1, ADRB2, ADRM1, ADSS2, AFP, AGER, AGT, AGTR1, AK2, AKAP13, AKR1A1, AKR1B1, AKR1C1, AKR7A2, AKT1, AKT1S1, AKT3, ALB, ALCAM, ALDH1A1, ALDH1L1, ALDH3A1, ALDH3A2, ALDH7A1, ALOX12, ALOX15, ALOX15B, ALOX5AP, ALPI, ALPL, AMACR, AMD1, AMPD1, ANGPT1, ANGPT2, ANGPTL3, ANKS1B, ANO1, ANPEP, ANXA1, ANXA2, ANXA5, AOX1, APBB1, APC, APH1B, APOA1, APOB, APOBEC3A, APOBEC3G, APOE, APP, APRT, AQP1, AQP4, AQP8, AR, ARAF, AREG, ARF6, ARG1, ARHGAP12, ARHGEF28, ARID1A, ARID5B, ARNT, ARRB2, ARSA, ARSB, ASIC1, ASIC2, ASNS, ASPH, ASXL1, ATAD5, ATAT1, ATF2, ATF3, ATG16L1, ATG4B, ATIC, ATM, ATP1A1, ATP1A2, ATP1A3, ATP1A4, ATP1B1, ATP1B2, ATP1B3, ATP2A1, ATP2A2, ATP2A3, ATP2C1, ATP4A, ATP4B, ATP5F1D, ATP7A, ATR, ATRX, ATXN1L, ATXN2, AURKA, AURKB, AURKC, AVPR2, AXL, B2M, B4GALT2, BACE1, BACE2, BACH1, BAD, BAG6, BAP1, BARD1, BAX, BAZ2B, BBOX1, BCAR1, BCHE, BCL2A1, BCL2L1, BCL2L11, BCL6, BCOR, BDKRB1, BDKRB2, BDNF, BGLAP, BHMT2, BIRC2, BIRC3, BIRC5, BLK, BLM, BMP2, BMP2K, BMP5, BMP7, BRCA1, BRD2, BRD3, BRD4, BRDT, BRSK1, BRSK2, BTC, C1S, C3, C3AR1, C5, C5AR1, CA1, CA12, CA14, CA2, CA3, CA4, CA5B, CA6, CA7, CA9, CACNA1A, CACNA1C, CACNA1D, CACNA1F, CACNA1G, CACNA1S, CACNA2D3, CACNB1, CACNB2, CACNB3, CACNG1, CACNG2, CACNG3, CACNG7, CADM2, CALCB, CALCR, CALCRL, CALR, CALU, CALY, CAMK1, CAMK2A, CAMK2B, CAMK2D, CAMK2G, CAMLG, CANX, CAPG, CAPN1, CARTPT, CASP1, CASP12, CASP2, CASP3, CASP4, CASP5, CASP6, CASP8, CASP9, CASR, CAST, CAT, CAV1, CBFB, CBLB, CBLC, CBR1, CBR3, CBX1, CCK, CCKBR, CCL11, CCL2, CCL21, CCN2, CCNA2, CCNB1, CCND1, CCND3, CCNE1, CCNK, CCR1, CCR2, CCR6, CCR9, CD14, CD19, CD1A, CD1D, CD2, CD22, CD244, CD248, CD274, CD276, CD34, CD36, CD37, CD38, CD3D, CD3E, CD3G, CD4, CD44, CD47, CD52, CD55, CD58, CD6, CD69, CD74, CD79B, CD83, CD84, CD86, CDC25B, CDC37, CDC42, CDC42BPA, CDC5L, CDC7, CDH1, CDH2, CDH23, CDH3, CDK1, CDK12, CDK13, CDK14, CDK16, CDK17, CDK18, CDK19, CDK2, CDK3, CDK4, CDK5, CDK5R1, CDK6, CDK7, CDK8, CDK9, CDKN1A, CDKN1B, CDKN2B, CDKN2D, CDKN3, CDS1, CDSN, CEACAM3, CEACAM5, CELF4, CEP43, CERKL, CES1, CES2, CETP, CFL1, CFLAR, CGA, CH25H, CHD1, CHD4, CHEK2, CHN2, CHPT1, CHRM3, CHRNA1, CHRNA3, CHRNA6, CHRNA7, CHRNB1, CHRNE, CHST1, CHUK, CIC, CIP2A, CISH, CKM, CLCN3, CLK1, CLK2, CLK3, CLK4, CLU, CMPK1, CMTM8, CNGA1, CNR1, CNTFR, COIL, COL11A1, COL11A2, COL15A1, COL18A1, COL1A1, COL1A2, COL22A1, COL27A1, COL2A1, COL3A1, COL4A1, COL4A2, COL4A3, COL4A5, COL5A1, COL5A2, COL6A1, COL6A2, COL6A3, COL6A5, COMT, COP1, COQ2, COXFA4, COXFA4L2, CP, CPS1, CPT1A, CPT1B, CR1, CR2, CRABP2, CRBN, CREB1, CREBBP, CRH, CRHBP, CRHR1, CRISPLD2, CRMP1, CRTC1, CRTC2, CRYGD, CRYZ, CSF1, CSF1R, CSF2RB, CSK, CSNK1A1, CSNK1D, CSNK1E, CSNK1G2, CSNK1G3, CSNK2A1, CSNK2A2, CST3, CTH, CTLA4, CTNNB1, CTNNBL1, CTSB, CTSC, CTSD, CTSL, CTSO, CTSS, CUL4A, CUX2, CX3CL1, CXCL12, CXCR2, CXCR4, CYB5R1, CYB5R2, CYB5R4, CYBA, CYBB, CYP11A1, CYP17A1, CYP19A1, CYP1A1, CYP1B1, CYP26A1, CYP27A1, CYP2B6, CYP2C19, CYP2D6, CYP2J2, CYP2R1, CYP3A5, CYP3A7, CYP4A11, CYP4B1, CYP4F11, CYSLTR1, CYTH2, DAGLA, DAGLB, DAO, DAPK1, DAPK3, DBP, DCBLD1, DCK, DCLK1, DCN, DCT, DCTD, DDAH1, DDB1, DDHD1, DDIT3, DDO, DDR1, DDR2, DDRGK1, DEPTOR, DES, DFFB, DGAT1, DHRS9, DHX36, DIAPH3, DIO1, DKK1, DLL4, DMD, DNASE1L3, DNER, DNMT1, DNMT3A, DNPEP, DOCK8, DOK5, DPP4, DPP6, DPP8, DPP9, DPYD, DPYS, DPYSL2, DPYSL3, DRAM1, DRD1, DRD2, DRD3, DRD4, DROSHA, DSCAM, DSE, DSG1, DSP, DTNBP1, DTYMK, DUSP1, DUSP6, DYNC2H1, DYRK1A, DYRK1B, DYRK2, DYRK4, ECE1, EDN1, EDNRA, EDNRB, EED, EEF1A1, EEF2, EEF2K, EGF, EGFL7, EGFR, EGLN1, EGLN3, EGR1, EHMT2, EIF2AK1, EIF2AK2, EIF2AK3, EIF2AK4, EIF2B1, EIF2S1, EIF3A, EIF4A1, EIF4E, EIF4EBP1, EIF4G1, EIF4H, ELAVL1, ELN, EML4, ENG, ENO2, ENOSF1, ENPEP, ENPP2, EPAS1, EPB41, EPCAM, EPHA1, EPHA2, EPHA3, EPHA5, EPHA6, EPHB1, EPHB2, EPHB3, EPHB4, EPHB6, EPHX1, EPHX2, EPM2A, EPOR, EPRS1, ERAP2, ERBB2, ERCC1, ERCC2, ERCC6, ERG, ERRFI1, ESR1, ESR2, ESRRG, ETFDH, ETS2, ETV1, ETV4, ETV5, ETV6, EWSR1, EYA2, EZH2, F11, F12, F13A1, F2R, F2RL1, F3, F5, F9, FABP1, FAM177A1, FAM178B, FANCA, FANCC, FAP, FAS, FBP1, FBXW7, FCER1A, FCER1G, FCGR1A, FCGR2A, FCGR2B, FCGR3A, FCGR3B, FCN2, FDFT1, FEN1, FES, FGA, FGB, FGF1, FGF18, FGF2, FGFR1OP2, FGFR2, FGFR4, FGG, FGR, FH, FHL2, FIP1L1, FKBP1A, FKBP4, FKBP5, FLCN, FLT3, FMO1, FMO3, FMO5, FN1, FNTB, FOLH1, FOLR2, FOS, FOXO1, FOXO3, FPGS, FPR2, FRK, FSCN1, FSHR, FST, FTO, FUT2, FXN, FXR2, FZD1, FZD7, G6PD, GAA, GABBR1, GABBR2, GABPA, GABRA1, GABRA2, GABRA3, GABRA4, GABRA5, GABRA6, GABRB3, GABRG1, GABRG2, GABRP, GABRR3, GAD1, GADD45A, GAK, GALC, GALK1, GALNS, GALNT17, GALNT2, GANAB, GAPDH, GART, GAS6, GATA2, GATA3, GATM, GBA1, GCGR, GCH1, GCK, GCLC, GCLM, GDA, GDF15, GDNF, GEM, GET1, GFAP, GFER, GGCX, GGH, GGPS1, GHR, GHRH, GHRHR, GJA1, GLA, GLCCI1, GLDC, GLO1, GLRA2, GLRB, GLS, GM2A, GMNN, GNA11, GNA13, GNAQ, GNAS, GNB3, GNL3, GNMT, GNRH1, GNRHR, GPBAR1, GPC3, GPD2, GPER1, GPNMB, GPR35, GPT, GRB14, GREM2, GRIA1, GRIA2, GRIA3, GRIA4, GRIK1, GRIK2, GRIK4, GRIK5, GRIN2C, GRIN2D, GRK4, GRK5, GRM1, GRM3, GRM4, GRM7, GRP, GSK3A, GSK3B, GSR, GSTM1, GSTM3, GSTP1, GSTT1, GUCA2A, GUCY1A1, GUCY1B1, GUCY2C, GZMA, GZMB, H2AC25, H2AX, HAMP, HBEGF, HCK, HDAC1, HDAC11, HDAC2, HDAC3, HDAC4, HDAC5, HDAC6, HDC, HEBP1, HERC2, HEXA, HEXB, HFE, HIF1A, HIF1AN, HINT1, HIPK2, HKDC1, HLA-G, HMBS, HMGB1, HMGCR, HMMR, HMOX1, HMOX2, HNF1B, HNF4A, HNMT, HNRNPA1, HNRNPC, HNRNPH2, HOMER1, HOXA9, HP, HPD, HPGD, HPN, HPRT1, HPSE, HRAS, HRH1, HRH3, HSD11B1, HSD11B2, HSD3B2, HSPA1L, HSPA4, HSPA5, HSPA8, HSPA9, HSPB1, HSPB6, HSPD1, HSPG2, HTR1D, HTR1E, HTR2A, HTR2B, HTR2C, HTR4, HTR5A, HTRA1, HYAL2, HYKK, HYOU1, ICA1, ICAM1, ICMT, ICOS, IDE, IDH1, IDH2, IDO1, IDS, IFNAR1, IFNAR2, IFNGR1, IFNGR2, IGF1, IGF1R, IGF2, IGF2BP2, IGF2R, IGFBP1, IGFBP3, IGFBP5, IKBKB, IKBKE, IKBKG, IKZF1, IL13RA2, IL15, IL15RA, IL17B, IL17RA, IL18, IL1A, IL1B, IL1R1, IL1R2, IL1RN, IL21R, IL2RA, IL2RB, IL2RG, IL4R, IL5, IL5RA, IL6R, IL6ST, IL7, ILF3, ILKAP, IMPA1, IMPDH2, INHBA, INPP1, INS, INVS, IPO11, IPO13, IPO4, IPO7, IPO8, IPO9, IRAK1, IRAK4, IRS1, IRS2, ISG15, ITGA1, ITGA2, ITGA4, ITGA5, ITGAL, ITGAM, ITGAV, ITGB1, ITGB2, ITGB5, ITGB7, ITPA, ITPR1, IVL, JAG1, JAK1, JAK2, JAK3, JUN, JUNB, JUND, KAT2B, KCNA3, KCNA4, KCNA5, KCNB1, KCNC1, KCNC4, KCND1, KCND2, KCNF1, KCNG1, KCNG2, KCNH2, KCNH5, KCNH6, KCNH8, KCNJ1, KCNJ2, KCNJ3, KCNJ6, KCNJ8, KCNK2, KCNMB1, KCNN1, KCNN2, KCNN3, KCNN4, KCNQ1, KCNQ3, KCNS3, KCNV1, KDM1A, KDM4A, KDM4C, KDM4D, KDM5C, KDM6A, KDR, KEAP1, KHSRP, KIF11, KISS1, KISS1R, KIT, KLC3, KLF4, KLK1, KLK3, KLK4, KLRC1, KLRD1, KMT2A, KMT2C, KMT2E, KRAS, KRT19, LAMA2, LAMA3, LAMA4, LAMB1, LAMB2, LAMB3, LAMB4, LAMC2, LAMC3, LAP3, LCAT, LCK, LDHA, LEP, LGALS3, LGALS8, LGR5, LIFR, LIG1, LIG3, LINGO1, LIPA, LIPC, LIPE, LIPF, LMNA, LMO2, LNPEP, LOXL2, LPAR1, LPAR2, LPAR3, LPAR5, LPIN1, LPL, LPO, LRMDA, LRP1B, LRRC59, LRRK2, LST1, LTA, LTA4H, LTB, LTB4R, LTBR, LTC4S, LTF, LVRN, LY96, LYN, MAD1L1, MAFK, MAG, MAOA, MAOB, MAP2, MAP2K1, MAP2K2, MAP2K3, MAP2K4, MAP2K5, MAP2K6, MAP3K1, MAP3K11, MAP3K12, MAP3K13, MAP3K2, MAP3K5, MAP4K4, MAP4K5, MAPK1, MAPK11, MAPK12, MAPK13, MAPK3, MAPK4, MAPK8, MAPK9, MAPKAP1, MAPKAPK3, MAPKAPK5, MAPT, MARCHF8, MARCKS, MARCKSL1, MARK1, MARK2, MARK3, MATK, MBNL1, MBP, MC4R, MCHR2, MCL1, MCOLN3, MDGA2, MDH2, ME3, MED12L, MED19, MEGF11, MELK, MEN1, MERTK, MET, METAP1D, METAP2, METTL21A, MGA, MGAM, MGAT4A, MGLL, MGMT, MICU1, MIEF2, MIF, MITF, MKNK1, MLC1, MLLT3, MME, MMP12, MMP13, MMP14, MMP2, MMP3, MMP7, MMP9, MMUT, MOBP, MPHOSPH8, MPI, MPO, MPST, MRM2, MS4A1, MS4A2, MSH2, MSH6, MSLN, MSMB, MST1R, MSTN, MT-CO1, MT-CO2, MT-ND2, MT-ND4, MT-ND4L, MT-ND5, MT-ND6, MT1E, MT2A, MTAP, MTF1, MTHFR, MTOR, MTR, MTRR, MTTP, MUC1, MUTYH, MVK, MYB, MYC, MYCN, MYD88, MYH14, MYH7, MYH7B, MYL2, MYL3, MYL7, MYLIP, MYLK, MYOD1, MYT1L, NAE1, NALCN, NAMPT, NAPEPLD, NAT1, NBEA, NCAM1, NCF4, NCOA1, NCOA2, NCOA3, NCOR2, NCSTN, NDUFA1, NDUFA12, NDUFA2, NDUFA3, NDUFA5, NDUFA6, NDUFA7, NDUFA8, NDUFA9, NDUFAB1, NDUFAF1, NDUFAF2, NDUFAF3, NDUFAF4, NDUFB1, NDUFB11, NDUFB2, NDUFB3, NDUFB4, NDUFB5, NDUFB6, NDUFB7, NDUFB8, NDUFB9, NDUFC2, NDUFS1, NDUFS2, NDUFS3, NDUFS4, NDUFS6, NDUFS7, NDUFS8, NDUFV1, NDUFV2, NDUFV3, NECTIN4, NEDD4, NEDD4L, NEK2, NEK4, NELFCD, NEU3, NEUROD1, NF1, NFATC2, NFE2L2, NFIB, NFKB1, NFKB2, NFKBIA, NFKBIB, NGF, NGFR, NLRP3, NME1, NOD1, NOD2, NOS3, NOTCH2, NOTCH3, NOTCH4, NPC1, NPC1L1, NPEPL1, NPEPPS, NPM1, NPPA, NPPC, NPR1, NPR2, NPTX2, NPY, NPY1R, NPY5R, NQO1, NQO2, NR1D1, NR1H2, NR1H3, NR1H4, NR1I2, NR2E3, NR2F2, NR3C1, NR3C2, NR4A1, NR5A2, NRAS, NRP1, NRP2, NRXN1, NSD2, NT5C, NT5C2, NT5C3A, NTF3, NTNG1, NTRK3, NTS, NTSR1, NUBPL, NUCB1, NUCB2, NUCLEOLIN, NUDT15, OASL, OAT, OCRL, ODC1, OGA, OPLAH, OPRK1, OPRL1, OTOS, OXER1, OXT, P2RX7, P2RY1, P2RY12, P2RY2, P3H3, P4HA1, P4HB, P4HTM, PABPC1, PADI2, PAH, PAK1, PAK3, PAK5, PAPOLA, PARD3B, PARG, PARP1, PARP2, PARP3, PASK, PAX2, PAX8, PBK, PBRM1, PCNA, PCSK1, PCSK9, PCYT1A, PCYT2, PDCD1, PDCD1LG2, PDCD4, PDE1A, PDE3B, PDE4A, PDE4B, PDE5A, PDE6A, PDE6C, PDE6D, PDE6G, PDE6H, PDE7A, PDE7B, PDE8A, PDE8B, PDE9A, PDF, PDGFA, PDGFC, PDGFD, PDGFRB, PDIA2, PDK1, PDPK1, PDYN, PEBP1, PEBP4, PEMT, PER1, PERP, PGAP6, PGC, PGD, PGF, PGK1, PGM1, PGP, PGR, PHOSPHO1, PI3, PI4KA, PICK1, PIGF, PIGM, PIK3C2A, PIK3C2B, PIK3C2G, PIK3C3, PIK3CB, PIK3CD, PIK3CG, PIK3R1, PIK3R2, PIK3R3, PIK3R4, PIK3R5, PIM2, PIM3, PIN1, PIP, PIP4K2A, PKM, PKN1, PKN2, PLA2G1B, PLA2G2A, PLA2G3, PLA2G4A, PLA2G5, PLA2G6, PLA2G7, PLAT, PLAU, PLAUR, PLCD3, PLCE1, PLCG1, PLCG2, PLD1, PLD2, PLEKHA6, PLEKHJ1, PLG, PLIN1, PLIN3, PLK1, PLK2, PLTP, PMAIP1, PMCH, PMEL, PML, PMM2, PMP22, PMS2, PNLIP, PNOC, POLA1, POLA2, POLB, POLD1, POLE, POLG, POLI, POLK, POLL, POLR1G, POLR2A, POLRMT, POR, PORCN, POU2F2, POU5F1, PPA1, PPA2, PPARA, PPARD, PPARG, PPAT, PPCDC, PPIA, PPIB, PPID, PPIG, PPM1D, PPOX, PPP1CA, PPP1R13L, PPP1R18, PPP1R1A, PPP1R1B, PPP3CA, PPP3CB, PPP3CC, PPT1, PRCP, PRDX4, PRDX5, PREP, PREX2, PRF1, PRKAA1, PRKAB1, PRKAB2, PRKACA, PRKACB, PRKAG1, PRKAG2, PRKAR2B, PRKCA, PRKCB, PRKCE, PRKCG, PRKCI, PRKCZ, PRKD1, PRKD2, PRKD3, PRKDC, PRKX, PRL, PRLR, PRMT1, PRNP, PRORP, PROS1, PRPF31, PRPS1, PRRC2A, PRRT2, PRSS1, PRSS53, PSCA, PSEN1, PSEN2, PSENEN, PSMA1, PSMA2, PSMA3, PSMA4, PSMA5, PSMA6, PSMA7, PSMB1, PSMB2, PSMB3, PSMB4, PSMB5, PSMB6, PSMB7, PSMB8, PSMB9, PSMC1, PSMC2, PSMC3, PSMC3IP, PSMC4, PSMC5, PSMD1, PSMD11, PSMD12, PSMD14, PSMD2, PSMD3, PSMD4, PSMD5, PSMD6, PSMD7, PSMD9, PSME1, PSME2, PSME3, PSME4, PSMF1, PTAFR, PTBP1, PTEN, PTGDR, PTGER1, PTGER2, PTGER3, PTGER4, PTGES, PTGES3, PTGFR, PTGIR, PTGS1, PTGS2, PTH1R, PTH2R, PTHLH, PTK2, PTK2B, PTK7, PTP4A1, PTP4A3, PTPA, PTPN1, PTPN11, PTPN12, PTPN22, PTPN5, PTPN6, PTPN7, PTPRB, PTPRC, PTPRD, PTPRM, PURA, PVALB, PXN, PYGL, PZP, QPRT, RAB27A, RAB9A, RABEP1, RABGAP1L, RACGAP1, RAD52, RAD54L, RALBP1, RAMP1, RAMP2, RAMP3, RAPGEF3, RAPGEF4, RARA, RARB, RARG, RARRES1, RARS1, RASA1, RASGRP1, RASGRP3, RB1, RBL2, RBP3, RBP4, RBX1, RCE1, RCSD1, RECQL, REEP5, REG1A, RELA, REV1, REV3L, RFC1, RFK, RGMA, RGS12, RGS2, RGS4, RGS5, RHBDF2, RHEB, RHOA, RHOB, RIPK1, RIPK2, RIT1, RNASE1, RNASEH2A, RNASEL, RNF112, RNPEP, RNPEPL1, ROCK1, ROCK2, ROR1, RORA, RORC, ROS1, RPE65, RPL13, RPS6KA1, RPS6KA3, RPS6KA4, RPS6KA5, RPS6KB1, RPS6KB2, RPSA, RRAS2, RRM1, RRM2, RRM2B, RRP1B, RRP7A, RSPO3, RTKN2, RTN4, RUNX1, RUNX3, RXFP1, RXRA, RXRB, RXRG, RYR1, RYR2, RYR3, S1PR1, S1PR3, S1PR5, SACM1L, SAE1, SAG, SAMHD1, SCAP, SCARB1, SCD, SCG5, SCN1A, SCN1B, SCN2A, SCN2B, SCN3A, SCN3B, SCN4B, SCN9A, SCNN1A, SCNN1B, SCNN1G, SDC1, SDF4, SDHB, SDS, SELE, SELL, SEM1, SEMA3C, SEMA4D, SENP2, SENP6, SENP7, SENP8, SERPINA1, SERPINA5, SERPINA6, SERPINB2, SERPINC1, SERPIND1, SERPINE1, SERPING1, SETD2, SETD4, SETD7, SF3B1, SF3B2, SF3B3, SFN, SFTPA1, SGK1, SGK2, SGPL1, SGSH, SGSM3, SH2B3, SH2D1A, SH2D5, SHH, SHMT1, SI, SIAH1, SIGMAR1, SIK2, SIRT1, SIRT3, SIRT5, SKIC3, SLAMF1, SLC12A1, SLC12A2, SLC14A2, SLC15A1, SLC15A2, SLC18A2, SLC19A1, SLC19A3, SLC1A1, SLC22A1, SLC22A16, SLC22A4, SLC22A5, SLC22A6, SLC22A8, SLC25A31, SLC25A4, SLC25A6, SLC28A2, SLC28A3, SLC29A2, SLC29A3, SLC29A4, SLC2A1, SLC2A2, SLC2A3, SLC2A4, SLC2A5, SLC31A1, SLC39A14, SLC39A8, SLC44A4, SLC46A1, SLC47A1, SLC4A1, SLC4A8, SLC5A1, SLC5A4, SLC5A7, SLC6A1, SLC6A12, SLC6A15, SLC6A2, SLC6A4, SLC6A5, SLC9A1, SLCO1A2, SLCO1B1, SLCO1B3, SLCO1C1, SLCO2B1, SLCO4C1, SLK, SLPI, SMAD2, SMAD3, SMAD4, SMARCA2, SMARCA4, SMARCB1, SMN1, SMOX, SMPD1, SNAP25, SNCA, SOAT1, SOCS6, SOD1, SOD2, SP1, SPECC1L, SPG7, SPHK1, SPINT1, SPOPL, SPP1, SPR, SQLE, SQSTM1, SRC, SRD5A1, SRD5A3, SREBF1, SRGN, SRI, SRPK1, SRPRB, SST, SSTR2, SSTR4, ST6GAL1, STAB2, STAG2, STAG3, STAT1, STAT3, STAT4, STAT5A, STING1, STK16, STK17A, STK33, STK38L, STK39, STK4, STMN1, STN1, STS, STX11, STX1B, STXBP2, SUFU, SULT1A3, SULT1C4, SULT1E1, SULT2A1, SULT2B1, SUMO1, SV2A, SYK, SYP, SYT1, TAB2, TAC1, TAC3, TACR1, TACR2, TAF1, TAGLN, TAOK1, TAOK3, TAPBP, TARDBP, TBC1D1, TBK1, TBL1XR1, TBP, TBX2, TBXAS1, TCF7L2, TCN1, TDO2, TDP1, TDP2, TEC, TEK, TET2, TF, TFAP2A, TFF2, TFF3, TFPI, TFPI2, TGFB1, TGFB2, TGFB3, TGFBR1, TGFBR2, TGFBR3, TGM2, TH, THBD, THBS1, THBS2, THBS4, THRA, THRB, THRSP, TIE1, TIRAP, TJP1, TK1, TK2, TLE3, TLR3, TLR4, TLR7, TLR8, TMEM167A, TMEM97, TMX2, TNC, TNFAIP3, TNFRSF11A, TNFRSF11B, TNFRSF12A, TNFRSF17, TNFRSF1A, TNFRSF1B, TNFRSF9, TNFSF12, TNFSF13B, TNIK, TNK2, TNNC1, TNNC2, TNNI2, TNNT2, TNNT3, TNRC6A, TOLLIP, TOP1, TOP1MT, TOP2A, TOP2B, TP73, TPBG, TPH1, TPM3, TPMT, TPSD1, TPT1, TRAF1, TRAF3IP2, TRH, TRIB2, TRIM5, TRIT1, TRPC1, TRPM8, TRPV6, TSC1, TSC2, TSC22D3, TSHB, TSPAN5, TSPO, TSPYL1, TTR, TUB, TUBA1A, TUBA1C, TUBA4A, TUBB, TUBB2B, TUBB3, TUBB4A, TUBB4B, TUBB6, TXN2, TXNDC11, TXNRD2, TYK2, TYMS, TYRO3, TYRP1, UBA1, UBA2, UBA3, UBE2D1, UBE2N, UBE2T, UBR1, UCP1, UCP2, UGCG, UGGT2, UGT1A1, UGT2A1, ULK3, UMOD, UMPS, UNC13D, UQCRB, USP1, USP2, USP5, USP9Y, UTRN, VAC14, VAMP2, VASP, VCAM1, VCAN, VCP, VDAC1, VDAC2, VDAC3, VDR, VEGFA, VEGFB, VEGFC, VIM, VIP, VIPR1, VKORC1L1, VPS35, VPS37A, VSIR, VWF, WEE1, WNK1, WNT5B, WNT7A, WRN, WT1, XBP1, XDH, XIRP2, XK, XPC, XPNPEP1, XPNPEP2, XPO1, XRCC1, XRCC3, XRCC4, XRCC5, XYLT2, YEATS4, YES1, YWHAE, YWHAG, ZBTB22, ZEB1, ZIC4, ZMAT4, ZNF134, ZNF385D, ZNF423, ZNF565, ZSCAN25

Column: 41467_2025_57994_MOESM3_ESM.xlsx-Table_S11-Supplementary_Table_11_Primers_for_qPCR_validation
Genes (6): GABPA, GABPB1, GAPDH, LDHB, NDUFA1, RPL35
